Paper: PMC8261504 (part 171 of 183)
Source: Rummagene, which extracts columns of genes from supplementary tables. Genes are given as human symbols even where the study used another organism, and not in the table's order.

Column: ADVS-8-2101458-s006.xlsx-S_Table_8_1_TCGA-Unnamed_676
Caption: Supporting Table 8.1  Click here for additional data file
Genes (82): ABR, ADAT1, ANXA7, APEX2, ASNS, CACNA2D1, CAMK2B, CAV1, CAVIN1, CDC16, CFAP43, COMMD3, CXCL12, CYP2D6, DAD1, DMAC2L, DNM1L, DUSP18, ECE1, EIF5, FOXG1, GABRD, GMFG, GSTK1, H4C9, HBP1, IL6, IPO4, ISG20L2, LBR, LIPE, LMF1, LRRC36, LSM10, MAP2K1, MBD4, MBNL2, MCM6, MED12, MTPN, MUC16, NPTX1, NREP, NTRK1, OSER1, PAFAH1B3, PDGFA, PDGFRA, PGAM1, PGP, PHF20L1, PIGG, PLA2G15, PPIC, PRKD1, PTP4A1, PTPN6, RAE1, RAP2A, RGPD2, RHEB, RHOF, RND2, SCNM1, SERPINF2, SLC25A46, SLC47A1, SP140L, SPC25, TAP2, TEDC2, TET1, TEX261, TMC5, TMEM131, TMEM68, TPGS2, TRAPPC10, TSPYL1, TTF2, TUBGCP3, ZNF852

Column: ADVS-8-2101458-s006.xlsx-S_Table_8_1_TCGA-Unnamed_677
Caption: Supporting Table 8.1  Click here for additional data file
Genes (84): ADAM22, AK4, ALDH3B1, ANKRD20A1, ARL2BP, BORA, C4orf33, CAMK1G, CCNB1, CD300LG, CHST4, CLDN14, COL6A1, CREB3, CTPS1, CTSD, DOCK9, DUSP5, E2F1, EMP3, ENPP1, EPHX2, FAR1, FDFT1, FHL2, FPGS, FXR1, FZD6, FZD8, GART, GATA5, GCFC2, GOLM1, GOT1, H2AC12, HIF1AN, HOXC13, HPCAL1, INTS7, IP6K1, IRAK1, ITPKB, KANSL1L, LIPH, LIX1L, MAGOHB, MAP2K2, MCM8, MFAP3, MTCH2, MYADM, NANP, NAPEPLD, NCAM1, NCKAP1L, NPFFR1, NUMB, NUSAP1, NVL, OSBPL2, PDCD2, PDGFB, PDK4, PFN1, PIP4P1, PLPP3, PTPRG, PUS1, RORA, SERPING1, SIPA1, SLC12A2, SLC16A6, SNTB1, SON, TCERG1, TCF3, TPP2, TRMT6, UBE3C, VAMP3, WDR72, YES1, ZKSCAN8

Column: ADVS-8-2101458-s006.xlsx-S_Table_8_1_TCGA-Unnamed_678
Caption: Supporting Table 8.1  Click here for additional data file
Genes (83): AASDHPPT, ABCC10, ADA, ADAM11, ADAMTS18, ADCY6, ADRB3, ASPA, ATP11B, BCO1, BOC, CASC3, CCNA2, CCNF, CETN2, CLEC4M, CPSF4, CSTA, CXCR5, DAP, DDX18, DNAJC11, DPAGT1, ERN1, FAS, FUT3, GGACT, GMEB2, HHAT, HIPK3, HMGB1, IL24, KCTD5, KL, LCT, LENG8, LTB4R2, MCM4, MMP16, NCOA5, NDOR1, NHS, NHSL1, NSUN6, OARD1, OCEL1, OR2B11, OSBPL11, PCP4L1, PDGFC, PDPK1, PKM, POLR2J2, PPP6C, PVALB, RAD17, RAD50, RAPGEF6, RARA, RHOG, ROPN1L, RPL23A, RPL27A, S100A6, SEPHS2, SERP1, SERPINH1, SETDB1, SFR1, SIDT2, SLC17A7, SOWAHC, SPA17, SPARCL1, SPIN2A, TIMM23B, TNS1, TSPAN8, UTRN, VPS29, VSTM2L, ZMPSTE24, ZNF628

Column: ADVS-8-2101458-s006.xlsx-S_Table_8_1_TCGA-Unnamed_679
Caption: Supporting Table 8.1  Click here for additional data file
Genes (81): ACYP1, ADAMTS5, ADARB2, ADGRL1, ADGRL2, AFF2, AHNAK2, AP3S1, AREG, ARHGAP23, ATAD2B, BBX, BCAT1, C3AR1, CALM3, CCL28, CENPL, CHPF2, DDR1, DET1, DUSP19, ETV3, FLT3, GAN, GHITM, GTF2H2, HELLS, HERC1, HMGCR, HPGD, IFITM10, KCNC4, KDM2B, KIAA1958, KMT5B, LSM4, MAP3K14, MAPK6, MFF, MID1, MOAP1, MOSPD2, MPC1, NAA20, OCSTAMP, OGT, PAK1, PAX6, PCDH1, PDGFD, PIERCE1, PLAAT1, PLAC8, PSMD7, PYCARD, RCOR1, RGS18, RIPPLY3, RNASEH2B, RNF14, RPIA, RPS6KA2, RPS6KB1, RSL1D1, SERPINI1, SIVA1, SLC30A4, SLC35E2B, SPATA7, SRD5A2, SUMO4, TCP1, THAP7, TMEM45A, TNFRSF9, TRIM13, TXNL1, UBP1, UFD1, UXT, ZNF436

Column: ADVS-8-2101458-s006.xlsx-S_Table_8_1_TCGA-Unnamed_680
Caption: Supporting Table 8.1  Click here for additional data file
Genes (82): ABHD12, ACTB, ALCAM, ALYREF, APEX1, ARL6IP4, ARPP21, B4GALT6, BLTP3A, CAPN3, CCDC83, CD2AP, CENPU, CERS6, CKS1B, CMIP, CNIH1, COMT, CUTC, DTYMK, ECE1, EIF4E, FOXM1, FOXRED2, FTHL17, GAB2, GRK3, GTPBP6, HLA-E, HSD17B7, IGSF21, IL17RD, IL6R, ITSN1, LRFN3, MED24, MLLT10, MPI, MTSS2, MYADM, MYO18A, NAV1, NCOR2, NEK10, NOLC1, NPM1, NTRK3, NUDT7, OR2S2, PCSK4, PDCD1, PDIA6, PF4, PI4K2A, PKN2, PNPO, POLH, POLR1F, PRMT6, PTPRN2, RAD1, RASGRF2, RPL10, RPS12, SERPINI2, SF3B2, SH3BP5, SQSTM1, SRSF7, STK38L, TCF4, TCN1, TFRC, THBS2, TPK1, TRIM16, TTPAL, TXLNA, UBA3, WNT6, XIAP, ZNF468

Column: ADVS-8-2101458-s006.xlsx-S_Table_8_1_TCGA-Unnamed_681
Caption: Supporting Table 8.1  Click here for additional data file
Genes (84): ABCA12, ABHD2, ACTN3, ADORA3, AJUBA, AMPD3, ANP32E, APLP1, ATP1B2, BOD1, CACNA2D3, CCDC85B, CCDC88C, CCDC93, CCND1, CDC20, CDK1, CR1L, CREG1, CSF3R, CTNND1, DBF4B, DCBLD1, DKK1, DLX3, EGFR, ENC1, FANCM, FIBP, GAD2, GOLIM4, GPRASP2, GTF2H2, HAUS2, HNRNPC, ICMT, IFT56, IQGAP1, KLHL36, KRR1, MECOM, MIS18A, MTRF1L, NCAN, NDUFS1, NDUFV1, NMUR2, NTN3, OTUD4, P2RY12, PALLD, PCSK9, PF4V1, PLEK, PLK4, POLDIP3, POTEE, PRAMEF12, PRCP, PTPRZ1, RAN, RAPGEF4, RBM4B, RCC1, RPS27L, RRM1, RRP36, SAP18, SCAI, SH3RF1, SKP1, SLPI, SMCR8, SP100, STX12, TECTA, TMEM106B, TNFAIP6, TWF1, UBQLN1, UCK2, VAPA, WFIKKN2, ZNF680

Column: ADVS-8-2101458-s006.xlsx-S_Table_8_1_TCGA-Unnamed_682
Caption: Supporting Table 8.1  Click here for additional data file
Genes (81): ADK, ADPRM, APTX, ARRB2, ATL2, BLVRB, BTBD7, C18orf32, CAT, CEP112, CEP85, CLCA4, COIL, CPNE2, CTCF, DPF2, EEF1G, EIF1B, ELMOD3, FAIM2, FBXO21, FBXO3, FMR1, FUZ, FZD8, HACD3, HES1, HK2, HSPD1, IL11RA, IMMT, IQGAP3, ITPA, LAMC2, LEPROTL1, LRFN5, LYZ, MAGEH1, MELK, MYL9, PAFAH1B1, PAXIP1, PGF, PGM3, PHF20L1, PHYH, PIEZO1, PIGR, PIK3IP1, PIM2, PIP5K1C, PLAA, PLEKHG2, PML, POLE4, PRKAB2, PYY, RAB7A, RBM24, SERPINA11, SETD1A, SKP2, SMG5, SPAM1, SRSF7, STS, TAC3, TBC1D17, TBX5, TNK1, TOLLIP, TOR3A, TPD52L1, TUBGCP3, UCHL1, UNC13D, USP44, VGLL3, WWTR1, XAF1, ZCCHC14

Column: ADVS-8-2101458-s006.xlsx-S_Table_8_1_TCGA-Unnamed_683
Caption: Supporting Table 8.1  Click here for additional data file
Genes (80): ACAP2, ACKR3, ADCY9, ADGRA2, ANKFN1, ARL9, AZIN1, C11orf86, CCNB2, CD5, CD52, CPA3, CTBS, DNAJB4, DOP1B, DROSHA, EPM2A, F2RL1, FAN1, FGF13, GABARAPL2, GRIN3A, GRK4, GRP, GSE1, H1-2, H2BC12, HAPSTR1, HMGXB4, HNRNPUL1, IER3, KHDRBS1, KIAA1586, KIF1B, KRT9, LDHA, LIPH, LSM4, MC1R, MCFD2, MCM4, MEIG1, MFAP5, MYD88, MYO10, NFATC3, NPAS3, NPM1, NUDCD1, PFKFB2, PGLYRP1, PHOX2A, PIK3IP1, PLAAT3, PLD1, PLEKHA5, PRKCH, PRODH, RAC2, RAD1, RPS24, RTL10, SEMA4A, SH3BGRL3, SLC2A4, SLC46A3, SMARCD1, SSB, ST14, TBC1D14, TBR1, TEAD2, TEPSIN, TTLL5, UBE2F, UBE2J1, UBE2N, WDR77, ZNF296, ZNF317

Column: ADVS-8-2101458-s006.xlsx-S_Table_8_1_TCGA-Unnamed_684
Caption: Supporting Table 8.1  Click here for additional data file
Genes (77): ABHD15, ACE2, ADAM2, AGPS, AIF1, AP3S1, ARCN1, ASCC3, BNIP3, C18orf54, C2CD5, CBLN3, CDCA2, CFAP276, CIAO3, CMSS1, COTL1, CYSLTR2, DZIP3, FANCB, FCN1, FERRY3, GINS1, GLA, GYPE, H1-5, HIVEP2, HSDL2, IPO9, IQGAP1, JAKMIP3, KDELR3, KIF11, KMT2C, L1CAM, LILRB4, LYSET, MAD2L2, MARCKS, MCM4, MSH6, MTRFR, NME2, NOAZFP, NOG, OPN3, PCK2, PDE4DIP, PIAS1, PLCG1, PNO1, PPBP, PPT1, QTMAN, RNF141, RNPEP, RRAGA, SACK1D, SEC11A, SEMA6D, SERPING1, SIPA1L2, SLC33A1, SLC35G1, SPICE1, STRBP, STYXL1, SULF1, SUSD6, TF, TRIM24, TSPAN3, URI1, UTS2R, YDJC, ZBTB38, ZNF226

Column: ADVS-8-2101458-s006.xlsx-S_Table_8_1_TCGA-Unnamed_685
Caption: Supporting Table 8.1  Click here for additional data file
Genes (79): ACAD8, ACSL4, ACSS2, ATP6V0D2, BCAP29, BMP7, BORA, BTG4, CAND1, CDK14, CHD3, CNOT11, CORO1A, CTSF, DAPK3, DCAF4L2, DMXL2, DST, DUSP5, EME2, FLNA, FMR1NB, FOXA3, GFI1, HACD3, HMG20A, HNRNPDL, HNRNPU, HS6ST3, IL1RAPL2, INIP, JUN, MBD2, MCMBP, MEF2C, METTL26, MFAP5, MSRB1, MTF2, MYO10, NGLY1, NR3C1, NRCAM, ORC1, PRL, PRRC2B, PSME3, PURB, RAB28, REN, REV3L, RNF103, RNF220, SCGB1D2, SGPP1, SIVA1, SLC25A30, SMG7, SPARC, SULF2, TAF1A, TAF4B, TFIP11, TMC6, TMEM175, TOP1, TP53BP2, TPI1, TPP1, TRA2B, TRPC7, U2AF2, WDR46, WWC1, XIAP, XPR1, ZBTB8A, ZGPAT, ZMPSTE24

Column: ADVS-8-2101458-s006.xlsx-S_Table_8_1_TCGA-Unnamed_686
Caption: Supporting Table 8.1  Click here for additional data file
Genes (80): ABHD18, APAF1, BAZ1B, BTBD3, CDC45, CDC50A, CHI3L1, CHTF18, CKS1B, CRMP1, CXCL16, CYBB, DEPDC7, DUSP7, EIF5A2, ELAPOR1, EPHA10, EPX, FANCG, FBXW9, GALNT11, GINS3, GLRA3, GPD2, H1-2, HP, HSPA9, IFIH1, LAD1, LAPTM5, MAST1, MEA1, NAT1, NEK6, NUP37, OLFML2A, PCTP, PDPK1, PLS1, PMVK, PPP1R10, PRDM4, PRIM1, PSG4, PSMD10, PSMD12, PSPN, PTAFR, PTTG1IP, RAB31, RBKS, RCC2, RIF1, RPS19BP1, SCG3, SCIN, SEC24D, SEMA4A, SERP1, SLC12A7, SLC17A5, SLC25A32, SPATA24, STAM2, SUCLG2, SYNPO, TCF12, TFF1, TGM1, THRSP, TMEM132A, TRIM22, TSPYL5, UTP3, YTHDC1, ZFP30, ZMYM4, ZNF205, ZNF280B, ZNF703

Column: ADVS-8-2101458-s006.xlsx-S_Table_8_1_TCGA-Unnamed_687
Caption: Supporting Table 8.1  Click here for additional data file
Genes (80): ACSL5, ACTR5, ADAT2, AGGF1, AIF1L, APLP2, CEBPZ, CFAP61, CIMIP2A, CIRBP, CMTM2, CSE1L, CXXC5, DCP2, DHTKD1, DNAAF5, EIF3J, EIF4E3, FOXB1, GDF3, GMPR2, GNPDA1, H2AC14, HACD2, HDAC9, HPDL, HSPA9, KCNH6, KDM5A, KRT2, KRT72, KTI12, LANCL1, LHFPL6, LURAP1L, MATN4, MIS18A, MYO7A, NCAPD2, NDRG1, NIPAL4, NNT, NUP205, OSTM1, PAMR1, PDGFA, PIGK, PSPH, PTCH1, PTN, PTPRG, RAP2A, RASSF5, RBMS1, RFTN2, RNF149, RXRB, SERBP1, SERTAD4, SFXN1, SH2D3C, SHMT2, SLC49A4, SMAD3, SMARCB1, SMARCD3, SOS1, SPATA2L, TGM2, THAP2, THRAP3, TIMM10, TMLHE, TRMT13, TRPC6, TTC39B, UIMC1, XXYLT1, ZNF200, ZNF518A

Column: ADVS-8-2101458-s006.xlsx-S_Table_8_1_TCGA-Unnamed_688
Caption: Supporting Table 8.1  Click here for additional data file
Genes (78): ABL1, ADRA1D, AGR3, ALOX5, ARPC3, ATG13, ATP10B, ATP5MF, ATXN2L, AURKA, CENPN, CHD9, CHTOP, CNIH1, COL14A1, CSNK2A1, DCHS2, DNAH2, ENSA, EXOSC7, FAM107A, FBXO16, FHIP1A, FIBP, FOXM1, GOLPH3, GRHL2, GTF2H2, GUCY1A2, HAS1, IL6, INF2, JAK3, JUNB, KRT20, KRT31, LAMB3, MAGOH, METTL15, MIB1, MIS18A, MLF2, NDUFAF3, NKX3-1, NOL4L, NOX1, NUAK1, NUDT21, NUMBL, OLFM1, PAPOLG, PDSS1, PRKAA1, PTGDR, PTX4, RGS9, RHOBTB1, RPS17, RPS19, RPS6KA4, RPTN, SEC61B, SERF1B, SHOX2, SOS2, SP3, SPON2, TAS2R16, TGM3, TIGD7, TMEM65, TOR1B, TOX3, TRIM38, TUBGCP2, ZBTB17, ZFHX3, ZFP62

Column: ADVS-8-2101458-s006.xlsx-S_Table_8_1_TCGA-Unnamed_689
Caption: Supporting Table 8.1  Click here for additional data file
Genes (78): AIMP1, AKAP1, AMBRA1, ATG7, BTBD7, C1QTNF3, C9orf152, CACNG1, CCNH, CDKN2C, CFL1, CGAS, COL6A1, CWC27, DEF8, DHDDS, DYNC2LI1, ECH1, EPHX3, ERCC5, FAM131B, FBXL14, FYB2, GARRE1, GNL3, GPATCH4, GPR179, GPR25, GPSM3, HERC2, HTR7, IL1R1, INPP1, KATNAL2, KITLG, LRRC14, MCM6, MR1, NME1, NSA2, NUP43, OMD, OR51I1, OSMR, PAICS, PIK3CD, PLA1A, PNMT, PSMD14, PTGER1, RFX5, S100A1, SDC4, SERHL2, SLC16A7, SLC30A5, SLF2, SMYD3, SPAST, SPTLC2, SST, SUPV3L1, TBXAS1, TFPI, TGM4, TK2, TMEM170A, TMEM43, TNFRSF19, TRAP1, TRIP4, UBA1, UBE2Z, VAMP1, VCPKMT, VPS29, WDR43, ZSCAN32

Column: ADVS-8-2101458-s006.xlsx-S_Table_8_1_TCGA-Unnamed_690
Caption: Supporting Table 8.1  Click here for additional data file
Genes (74): ACSF3, ADAM8, ADH1C, APOBEC3G, ARF6, ARHGAP1, B3GNT3, CA13, CENPA, CFAP20DC, CLEC11A, COPS8, DMPK, DOK5, ELAPOR1, GLT8D1, GNAS, GPC4, GTPBP1, HAP1, HAUS3, HAUS7, HCFC1, HIKESHI, HSD17B1, IFT57, IL10RB, KCNJ2, KLC3, KNTC1, LAMC2, LBR, MAN1A1, MGST1, MNT, MPO, MS4A14, MTHFD2, MTO1, NUCB2, OR8U8, PGP, POR, PPA1, PPAT, PPP1R7, PRLHR, PTGER2, RAD51, RASGRP2, RNPS1, RPL15, RPS7, RRP12, S100A10, S100A8, SCN4B, SERTAD4, SHISAL1, SLC19A2, SLC22A15, SRSF4, SSTR1, ST3GAL1, STXBP6, TGM5, TNFAIP3, TRIM22, TSC22D1, TWF2, USP3, ZDHHC1, ZNF597, ZNF621

Column: ADVS-8-2101458-s006.xlsx-S_Table_8_1_TCGA-Unnamed_691
Caption: Supporting Table 8.1  Click here for additional data file
Genes (80): ADO, ANP32E, ARIH1, AUTS2, BACE2, BCAR3, BCR, CAMK1, CD70, CDC42SE2, CENPQ, CKMT1B, CMC1, CRTC2, CUL5, DAPK2, DDHD1, DMRTA2, DPPA3, DTYMK, EAPP, EEF1B2, EID3, ELL, FBL, FZD7, GEN1, H4C5, HMGA2, HMGN2, HMGXB4, KCNIP3, KIF2C, LHX5, MARK1, MEA1, METTL8, MMP2, MYO5A, NDUFB4, NDUFV2, NOC3L, NSMCE1, OPTN, PATJ, PFKFB3, PKNOX1, PLA2G15, PPL, PPP3CB, PRICKLE1, PRR5, PTGER3, RAD52, RBM22, RBM39, RIPK3, RPL31, RPS15, RRAGC, RUVBL1, S100A11, SFN, SH3YL1, SHPK, SKA3, SNX22, SORL1, SP3, SSB, SSTR2, TGM6, TMEM176A, TPPP3, TSPAN33, TTC33, VBP1, ZC3H14, ZNF451, ZNF470

Column: ADVS-8-2101458-s006.xlsx-S_Table_8_1_TCGA-Unnamed_692
Caption: Supporting Table 8.1  Click here for additional data file
Genes (78): AFF3, ALDH9A1, ANO5, ATR, BAG6, BCAP29, BSDC1, C9orf152, CARHSP1, CDIPT, CFAP184, CIBAR1, CLDN14, CNKSR3, COP1, CTSL, DDX3X, DNAJC3, DNAL1, EGFL6, ERBB2, EXO1, EXOSC4, FAM13A, FAM3C, FIP1L1, GLRX3, GRIN3A, H2AC18, H2BC9, H4C6, HCFC1, HSF1, HSPE1, IGFBP5, IWS1, KIFC3, LGALS3BP, LOXL1, LY6E, MAN2C1, MBNL1, MCAM, MPLKIP, MRPL43, MTF1, NCAPG2, NDC1, NR2F2, PABPC4, PROC, PTGER4, RAB37, RANBP1, RPL26, RPS5, S100A12, SCN4A, SLC17A5, SLC25A5, SLC2A3, SLC7A6, SNRPA1, SNRPF, SOS1, SSTR3, STEAP3, SULT1A1, TBC1D8, TGM7, TMBIM1, UBL4B, USP22, WAPL, WBP4, WDR43, WLS, ZNF654

Column: ADVS-8-2101458-s006.xlsx-S_Table_8_1_TCGA-Unnamed_693
Caption: Supporting Table 8.1  Click here for additional data file
Genes (78): ACSM3, AIMP2, BOLA1, C2CD2, CAPN5, CCDC34, CDC42EP3, CDK17, CETN2, CRISP2, DCPH1, DDR2, DISP2, DNAJC24, ENOPH1, FASTK, FGF4, FKBP7, FRAT1, GLP1R, GRIN2A, H4C4, HS3ST3B1, IFRD2, ITPRID2, LARP6, MAP7, MAPK8IP2, MCAM, MCM5, MMACHC, MORF4L2, MT1X, MYO15B, NAE1, NDUFAB1, PDGFA, PENK, PIGT, PLPPR2, POLD3, PRC1, PSMA3, PTGFR, QTRT2, RAD23B, RASSF1, RNASEH1, RUVBL2, S100A13, S100A8, SCT, SFXN1, SGF29, SLC12A6, SMARCC1, SMTNL2, SNX9, SP100, SPDYA, SRD5A1, SRSF4, SSB, SSTR4, ST6GALNAC5, STARD4, TIMP1, TK2, TMEM98, TRIML2, TSNAX, TUSC2, VAMP8, VAV3, VPS33B, WIPF3, WSB2, ZNF750

Column: ADVS-8-2101458-s006.xlsx-S_Table_8_1_TCGA-Unnamed_694
Caption: Supporting Table 8.1  Click here for additional data file
Genes (79): ADGRA3, APOL2, BMERB1, BMI1, BZW2, CDC23, CNPY2, CORO2B, CRY2, CSNK1E, CXCR4, DDX39B, DENND2C, DMRT2, DNAJB14, DNAJC14, DNMT3B, DPYSL2, DSCAML1, EMP2, EOMES, EPRS1, GAGE12I, GFI1, GSTA4, HAUS3, HSD17B8, IFT56, ITGB3, KCTD1, LRRTM1, LTF, MED4, MEF2A, MICB, MMP7, MYO1G, NAP1L1, NBL1, NDUFA6, NOP14, NRGN, OAF, OGT, PARD6B, PFN1, PIDD1, PIK3IP1, PIP4K2A, PLCH2, PLEKHF1, PPFIA4, PPIF, PTGES3, PTGIR, RAB5A, RPS26, S100A14, SEMA4A, SLC11A2, SLC20A2, SLC22A23, SLC41A2, SLCO1C1, SP100, SPTBN2, SSTR5, SUMO2, SUMO3, TAMALIN, TEN1, TIMP2, TRAF5, TXNL1, UTP18, VAMP8, ZBTB9, ZFP36L1, ZNF385B

Column: ADVS-8-2101458-s006.xlsx-S_Table_8_1_TCGA-Unnamed_695
Caption: Supporting Table 8.1  Click here for additional data file
Genes (78): ABCB6, ACTL6A, ADGRG2, AFAP1, AK4, ALDOC, ANKMY2, B3GALNT2, BBS12, BLTP3B, BLVRB, BRS3, BTG2, CCDC43, CDK1, CHCHD1, CLEC14A, COLGALT2, COPS9, CRIP2, CTSG, CYRIB, DDX1, DNAJB12, DNMT1, EFCAB11, EIF3G, ENPP7, EXO1, FKBP1A, FUT1, GJC3, GOLGA4, H2BC12, HOOK3, HPRT1, HSD11B2, KIF15, LENG9, LMO7, LRRC75A, MAP2K7, MDH1, MECP2, MED25, MLLT10, NPC2, P4HA1, PBRM1, PDZK1, PLA2G10, PRRC2B, PRRC2C, PTH, PTPRR, RAPGEF4, RIMBP3C, RTP4, S100A16, SEMA5A, SKA3, SLC11A2, SLCO3A1, SP100, SPTLC1, SRC, STX6, SUPT4H1, TBL1Y, TIMP3, TRIM45, TSPAN12, TUT1, UGDH, USO1, WIPI2, XRCC6, ZNF451

Column: ADVS-8-2101458-s006.xlsx-S_Table_8_1_TCGA-Unnamed_696
Caption: Supporting Table 8.1  Click here for additional data file
Genes (82): ACP5, ACVR1C, ADRA2B, ALS2, ARHGAP29, ATP11C, ATP5MK, BAZ1B, CCDC28B, CD3D, CDC50B, CELF4, CENPE, CITED4, CLIP1, CRYM, CTSC, DENND6B, DTL, DYRK3, EEF2KMT, EHF, EPOR, FBXO15, GADD45A, GCNT3, GLE1, GNS, GRIP2, HMMR, HTRA1, IGSF21, KHDRBS1, KNSTRN, LGALS3, LIX1L, LMCD1, LRPPRC, NR2F2, NR4A3, P2RX2, PARK7, PBOV1, PDX1, PIN1, PLEC, PLPP1, POGLUT1, PPARGC1B, PRICKLE1, PRKCZ, PTHLH, PTPRN, PVALEF, RBMX, RIBC2, RNF128, RNF139, RNF41, RNF6, RPL36A, RPL7, RYBP, S100A2, SEC31A, SLC29A3, SLC2A12, SLC46A1, SNRPA, SPANXB1, SRP54, THAP12, TIMP4, TMEM164, TMOD3, TPI1, TRIM21, UCK2, UNC50, VTN, XCL2, ZFYVE26

Column: ADVS-8-2101458-s006.xlsx-S_Table_8_1_TCGA-Unnamed_697
Caption: Supporting Table 8.1  Click here for additional data file
Genes (78): ABTB2, BAHCC1, BUB3, CD93, CLPTM1L, CNOT9, COL9A2, COX7C, CTRL, CXCL10, DPT, DRAM1, FBXL17, FBXO2, FRYL, FYCO1, GPCPD1, HNRNPAB, HNRNPR, HSPA4L, IRX4, ISM2, KDM8, KLHL2, KRTAP19-5, MCM3, MIS18BP1, MLYCD, MPP1, MTOR, MYO5B, NBR1, NCOR1, NDUFB11, OAS1, OPA1, PNMA2, PRDM10, PRDX1, PRPF31, PSMB8, PTGER2, PTGES, PTH1R, PTH2, RAB8A, RB1, REXO4, RFC1, RPS6KA2, S100A3, SCAF11, SCOC, SELENBP1, SELENOP, SERBP1, SERINC1, SLC23A1, SLC35A3, SLC35F6, SNX2, SPC25, SPP1, STAP2, STAT1, STOM, SYT10, TAC1, TAS2R1, TBK1, TENM2, TEX261, TFAP4, TLCD5, TLL1, TMEM52B, ZNF146, ZNF22

Column: ADVS-8-2101458-s006.xlsx-S_Table_8_1_TCGA-Unnamed_698
Caption: Supporting Table 8.1  Click here for additional data file
Genes (77): AKNA, ANKRD53, APOE, ASAP3, ASPM, ATG12, ATXN1, BIVM, CENPC, CLSPN, COL15A1, COL18A1, CPNE8, CRLS1, CRY1, ECI2, ERGIC2, EXOSC2, F2RL2, FAM216A, FANCD2, FCER1A, FZD8, GOSR1, GSG1L, H1-10, H3C11, H4C11, HACD2, HJURP, HNRNPM, KIAA1217, LCN2, MARS2, MYCBP2, NBN, NDFIP2, NEK6, NELFCD, NNMT, NOSIP, NPB, NXT1, PDLIM4, PEX11B, PLXNA2, PRKAR2A, PTGDR, PTH2R, RAD23A, RAP1GAP2, RDH11, RRAGD, S100A4, SARNP, SART3, SLC22A16, SMARCC1, SMIM12, SPRY1, STAT2, STC2, SYPL1, TACR2, TAF2, TLL2, TM2D1, TMEM64, TOMM70, TRAF3IP3, UNC13C, USP22, USP25, VAV3, VPS37B, ZFAND1, ZNF34

Column: ADVS-8-2101458-s006.xlsx-S_Table_8_1_TCGA-Unnamed_699
Caption: Supporting Table 8.1  Click here for additional data file
Genes (77): ACE, ALDH5A1, ANLN, ASL, BAG5, CAMK2G, CAPN1, CDV3, CEBPB, CHGA, COX7A1, DNA2, DNAJA1, DNASE1, FAM184A, FBXL3, HSPA1A, KCNJ14, KCNJ16, KCTD20, LAMTOR2, LARP7, MAGED2, MAP2K6, MAP3K20, METTL9, MSH6, MT3, MTREX, MTSS1, NDUFA12, NDUFB5, NFIA, NGF, NR4A2, NRK, NUDT19, NUPR1, PAOX, PDCD2L, PLA2G4A, PNPLA8, POLR3B, PPIG, PREX1, PSMB3, RAB6C, RABIF, RBPMS, RCN3, RPL15, RTCA, S100A5, SCD, SCGB1A1, SEMA3G, SH3D19, SLC16A3, SLC19A2, SLC2A1, SND1, SP100, STAT3, SYT17, TAC3, TIMM9, TMPRSS15, TRAIP, TRMT112, TTC39A, WARS1, ZBTB25, ZIC2, ZNF143, ZNF169, ZNF182, ZNF451

Column: ADVS-8-2101458-s006.xlsx-S_Table_8_1_TCGA-Unnamed_700
Caption: Supporting Table 8.1  Click here for additional data file
Genes (76): ABI3, AFAP1L2, AGPAT3, AMH, BCL7C, CACYBP, CCDC138, CCT8, CHD5, COPS3, CPZ, CSNK1A1, CXCL16, DAPK1, EEF1E1, EGR2, ESRRG, FRAT1, FUBP1, GALNT12, GPC4, GYPC, H4C4, HIPK3, IL33R, IRF7, ITPKB, LOXL2, LRBA, MAP3K14, MEAF6, MLXIP, MYO1H, NOP2, NUMB, OTUD7B, PDZRN3, PIGZ, PIMREG, POLE3, POLR3K, PPEF2, PPP2R2B, PRG2, PRSS50, PRUNE1, RASSF3, RNF14, RWDD3, S100A6, SGPL1, SLC45A4, SOX4, SP140L, SPAM1, SSBP3, SSH3, STAT5A, SUZ12, TACR1, TBX3, TCEA1, TEK, TIMM10, TMEM47, TNF, TPM3, TRAP1, TSC22D2, TTYH2, TXNL1, UCHL3, UTS2R, VPS8, WWC1, ZNF704

Column: ADVS-8-2101458-s006.xlsx-S_Table_8_1_TCGA-Unnamed_701
Caption: Supporting Table 8.1  Click here for additional data file
Genes (77): ABCC11, ACTR1B, AHCTF1, AK3, ANGPT1, ARAF, B4GALT6, CCR10, CCT7, CDKN2D, CDS1, CHD2, CSRNP2, CST5, DCAF6, DHX15, DLX2, DOC2B, DSG2, DUSP12, ESRRA, EVL, FAM199X, GNAI1, GOSR1, IL10RB, LCN2, MANF, MGAT2, MIDEAS, NBPF4, NDC1, NMD3, NOL8, NRDC, PANK1, PCDH20, PDE4D, PDGFA, PKD2, PRKAG3, PROCA1, PRRC2A, R3HDM1, RAC1, RASA2, RB1, REEP4, RPS3, RTN4RL2, RUVBL2, S100A7, SATB2, SEC16A, SEH1L, SLC31A2, SNAP91, SNRK, STAM2, STARD10, STAT5B, STRIP1, STX16, TACR3, TFB2M, TFCP2, THYN1, TNFRSF11B, TONSL, TTLL4, TXNDC12, UBE2G2, VPS13B, WNT1, XAGE1A, ZNF436, ZSCAN31

Column: ADVS-8-2101458-s006.xlsx-S_Table_8_1_TCGA-Unnamed_702
Caption: Supporting Table 8.1  Click here for additional data file
Genes (77): ABCB8, ACOX2, AKT1S1, ALDOA, ALG1, ANGPT2, APOLD1, ARHGAP17, ASAP1, BBS2, BDKRB2, BIRC3, BLOC1S6, CA11, CCDC163, CCDC167, CPQ, CXCL10, DAXX, DLX1, DTX4, EXOC6, EXOSC8, EXPH5, FIRRM, FSAF1, GADD45A, GCLC, H2AX, HYAL1, IL18, KCNQ2, KCTD9, KDM5C, KIT, MAGOHB, MCOLN2, MTA1, MXRA8, NKX2-2, OR1G1, PDE2A, PPIF, PPP1R10, PRTFDC1, PSCA, PXK, RAC2, RAD50, RTKN2, S100A7A, SCAMP3, SH3BP2, SHMT2, SLC13A4, SLC1A5, SMIM26, SP110, SPTAN1, STIM1, STK4, STRN, STRN3, TACC2, TBXA2R, TBXT, TDRD7, TIMM9, TMBIM1, TMEM144, TOR1AIP1, TOX2, TRIM24, TSC22D4, TYMS, URI1, USP22

Column: ADVS-8-2101458-s006.xlsx-S_Table_8_1_TCGA-Unnamed_703
Caption: Supporting Table 8.1  Click here for additional data file
Genes (78): ACTR3, ALDH1A3, ANGPT4, ARHGAP17, ATP6V1G2, BRIP1, CAPZA1, CCL11, CD63, CDKN1B, CDT1, CMTM4, COX7A2L, CREG2, CRYM, CTNNAL1, CTSV, CYYR1, DAGLA, DBX2, ECI2, EIF3I, EPHB3, FAM111A, FAXDC2, FGF8, G6PD, GLCE, GTF3C6, HMGN3, HSPH1, IRX3, KRT80, LINGO2, LRP11, LRRN3, MAP3K11, MAPK3, MAZ, MSRB3, NDUFS6, NDUFV1, NSMAF, OC90, OR1E2, PDCD10, PDK3, PIK3C2A, PPP1R16B, PPP1R3B, PPP3CB, PYCARD, RAB22A, RAF1, RCSD1, RDH14, RGS19, RPP21, SCAP, SHISA5, SLC2A9, SLC38A2, SPATS2L, SRRM1, SYK, TAF4B, TIAM1, TOPBP1, TRMT5, TSPAN4, TWF2, UBQLNL, USP49, UTP20, VPS45, XRCC3, ZNF503, ZNF770

Column: ADVS-8-2101458-s006.xlsx-S_Table_8_1_TCGA-Unnamed_704
Caption: Supporting Table 8.1  Click here for additional data file
Genes (77): ADAM17, ADARB1, ADRB2, AGA, ALDH1L1, ANGPTL1, ANKH, ARPP19, BAIAP2, BCAR1, BEX4, C3, CLDN7, CLNK, CLPS, CPSF3, CTRL, CUZD1, CWC27, CX3CR1, DLG3, DLX1, ECT2, FAM117A, FAM131A, FAS, FBXW7, GDE1, GMPR, GNMT, GOT1, H2AC14, HSPA8, HTR1E, IFT27, ITSN1, LARS2, LASP1, LBR, LRR1, MIA2, MLKL, MRPS26, NF1, NKAPD1, NPM3, NUCB2, P2RX1, PAG1, PARP3, PHF23, PNLIPRP1, PNPT1, RAB38, RASGRF1, REEP3, RGS6, RNF214, RPL32, RPS6KA2, RPS7, S100A8, SIKE1, SLC44A2, SNX15, SPSB1, SYNC, TICAM1, TIMM21, TLE3, TMEM132E, TP73, UBR5, VSIR, WDR26, ZNF107, ZNF701

Column: ADVS-8-2101458-s006.xlsx-S_Table_8_1_TCGA-Unnamed_705
Caption: Supporting Table 8.1  Click here for additional data file
Genes (77): ALDH9A1, AMIGO2, ANAPC1, ANGPTL2, AQP1, ARFGAP3, ARL8B, ATP2B1, BBS4, C3AR1, CACNA2D4, CBLN3, CCKAR, CCNA2, CFAP126, COL18A1, COL9A3, DDOST, DLEC1, DNAJB12, DOCK10, DPP7, DZIP3, EHMT2, ERCC5, ERMARD, FBLN7, FHL2, FOXD3, GJA1, GNAO1, GOLGA8H, GPT2, IL6R, LCAT, LYSMD2, MAL, MAP3K7, MRPS2, MST1, MYBBP1A, NAA20, NEBL, OXCT1, PAIP1, PDGFRL, PDXK, PLA2G4A, PLAU, PLK4, PPP1R16B, PSMD10, PYCARD, R3HCC1L, RAD9A, RASGRF2, RBL1, REC8, RGS1, RPL23, RPL35, S100A9, SLC35F2, SNAP91, SOX2, SP8, SPEG, SQLE, SSR1, STAT6, TRIM9, TSNAX, TSPAN6, TTC38, VMA21, ZMPSTE24, ZNF92

Column: ADVS-8-2101458-s006.xlsx-S_Table_8_1_TCGA-Unnamed_706
Caption: Supporting Table 8.1  Click here for additional data file
Genes (76): ACOX1, ADNP2, ALKBH2, ALOX15, ANGPTL3, BCL9, CHTOP, CMA1, COMMD3, COX7B2, CUL3, CXCL17, CYP26A1, DSP, EML5, EPOR, ERCC6L, FAM8A1, FAXC, GET3, GJB2, GPRC5A, GRIN1, GSDMD, HEXIM1, HOXA9, HRH4, IRF1, ISOC2, KCND3, KCNF1, KIF11, LARP7, LMO2, LRRC58, LZTFL1, MAFF, MATK, MDFIC, MNMIP1, MSH6, MUC5AC, NOP58, NRG2, NT5E, NUCKS1, ORC5, PARD3, PBX3, PIGF, PPID, RBL1, RDM1, RHOB, RPL9, RRP1, RUVBL2, S100B, SLC25A47, SLC39A4, SLC40A1, SPSB3, STAMBPL1, SYNCRIP, SYNE3, TAP1, TMED6, TMEM126A, TONSL, TOX4, TP53INP1, TRAPPC13, TRH, WAC, ZMYND19, ZNF184

Column: ADVS-8-2101458-s006.xlsx-S_Table_8_1_TCGA-Unnamed_707
Caption: Supporting Table 8.1  Click here for additional data file
Genes (77): ACOX1, ANGPTL4, ANKRD17, ANP32E, ATN1, BAZ1B, CD164, CDCA7L, CDK1, CGNL1, CKB, DCTN4, DDN, DDX24, DHRS1, EFNA1, FAM174C, FRG1, FUT4, GLRX5, GNB4, GRAMD1A, GRID2, H2BC21, HAUS1, HERC4, HLA-DPA1, HLA-F, HOXD12, HSPA8, HUNK, HUS1, ITGB1, ITPRIPL1, KCTD11, KIF11, KPNA6, MACIR, MAN1A1, MINDY1, MOB3C, MR1, MTHFD1L, MTSS2, NCAN, NME3, NPTN, NPY1R, NUP37, PTK2B, RANGAP1, RBMY1D, RNF138, RNPS1, S100G, S1PR4, SCML2, SMAD1, SPEF2, SPTLC2, SRP9, TAP2, TCEAL4, TCF20, TGFA, TJAP1, TNFRSF10B, TRHR, TRPC4AP, TUBA4B, TUBB6, USP1, USP15, VMO1, VPS26A, ZMYM5, ZNF684

Column: ADVS-8-2101458-s006.xlsx-S_Table_8_1_TCGA-Unnamed_708
Caption: Supporting Table 8.1  Click here for additional data file
Genes (77): ACTR2, ADNP, AKIRIN1, ALOX12, ANGPTL5, APPL2, ARID4B, ARSJ, BAP1, BCL9, BLVRA, BMP4, C12orf57, C5orf24, CARD19, CMC1, CMTR2, CSNK1G3, DGKD, DNAJC9, DPYSL3, EFCAB12, EIF3A, ELOC, ENDOG, EPAS1, ERH, FGF13, FMOD, GAL3ST1, GET1, GLUL, GPR87, GRIK5, HNRNPA1, ICMT, IGFBP2, IL1R1, ING3, KDM2B, KDM3A, LACC1, LDLR, MFNG, MILR1, MISP, MRE11, MRPL44, MVK, MYLK2, NAT1, NAV2, NECTIN1, NFATC3, PARK7, RXFP1, S100P, SACS, SCIMP, SERTAD4, SMG5, SNX3, SNX31, SPAST, SSR1, STAG3, TCF7, TLCD5, TNFRSF11A, TPK1, TRAF3IP3, TRIO, TULP3, VSIG10, WDR47, ZDHHC17, ZSWIM5

Column: ADVS-8-2101458-s006.xlsx-S_Table_8_1_TCGA-Unnamed_709
Caption: Supporting Table 8.1  Click here for additional data file
Genes (77): ABHD10, ABTB2, AFP, ANGPTL6, ASB5, ASGR2, C11orf71, CAMK1D, CCNO, CDC14B, CDS1, CEBPB, CEP20, CNKSR1, COL20A1, CRKL, CSF1, DMTF1, DRC9, EGLN1, ELOB, EMP3, EXOC6, EXOSC7, F2RL3, FOXA2, GNPAT, H6PD, HMGN2, IL1R1, ITGA1, JARID2, KIF5C, KPNA1, LYRM4, MACF1, MAD2L1, MCUR1, MIER2, MTNAP1, MYC, MYOD1, NDUFB7, NID1, NIFK, NPS, NRXN1, PACSIN1, PITPNB, PKP2, POLD2, PPA2, PPP1R16B, PRAF2, PRAME, RANGAP1, RSPO3, RTTN, S100Z, SFXN2, SLC12A6, SLC26A7, SMAD4, SMARCB1, SNCAIP, SPDYE1, TASOR, TCF7, THAP12, TRPC3, TUBA3D, UFSP2, XRN2, YWHAG, ZNF18, ZNF23, ZNF473

Column: ADVS-8-2101458-s006.xlsx-S_Table_8_1_TCGA-Unnamed_710
Caption: Supporting Table 8.1  Click here for additional data file
Genes (75): ABI2, ANGPTL7, ANXA2R, ARHGAP44, ARID1A, ATAD3A, AVEN, BTK, CCDC185, CCND2, CD151, CLEC7A, COCH, COXFA4L2, CREB3L4, DDX11, DDX19A, DECR1, DLG2, DOCK8, DSN1, EDF1, ENOSF1, ETAA1, FRK, GCGR, H4C2, HNRNPH3, HNRNPL, IFIT1, IMPDH2, LAMTOR5, LRPPRC, MAN1C1, MCM2, MINDY2, MISO1, NAGK, NBPF8, NCKAP1, NPM3, OPN1LW, P4HA2, PAK2, PDK1, PENK, PLA2G4A, PLCB1, PMEL, PNMA2, PNPT1, PPIL4, PSRC1, PSTK, PTGER4, PTPN9, R3HDM2, RIN1, SCUBE1, SERINC1, SLC13A1, SLC38A1, SLC39A12, SNRPG, SOX15, SSR1, STIP1, SUCLA2, TEAD4, TGFB1, TRMT5, TRPC6, VPS26C, YWHAH, ZMYND12

Column: ADVS-8-2101458-s006.xlsx-S_Table_8_1_TCGA-Unnamed_711
Caption: Supporting Table 8.1  Click here for additional data file
Genes (75): ABHD5, ANO6, APRT, AREG, ARMH4, BPIFA3, C6orf89, CACNG1, CCDC80, CDKN1A, CFAP73, CHMP1B, CHST15, COASY, CTDSPL, CTTNBP2, DCBLD2, DENND5A, EIF2AK1, EIF4H, EMILIN1, ERAP2, F13A1, FGF2, FOXO4, GBX2, GOSR1, GTPBP10, H2AC18, HSPA8, HSPD1, IDE, KCNAB1, KCNG3, KRTAP4-7, LAMC1, LFNG, LIAT1, LIPG, MTFR2, MXI1, MYL12A, NCBP2, NEDD9, NKG7, NR3C1, OPN1SW, PABPC1, PCGF5, PIAS3, PIGP, PPHLN1, PPP2R1B, PRAF2, PROM1, RGR, RHOH, RPS18, RSRP1, SCUBE2, SLC25A37, SLC36A4, SPINK13, SRP9, TEC, TFAP4, TMEM167A, TMPO, TSHB, TSPAN13, YAF2, ZAP70, ZIC5, ZNF212, ZNF701

Column: ADVS-8-2101458-s006.xlsx-S_Table_8_1_TCGA-Unnamed_712
Caption: Supporting Table 8.1  Click here for additional data file
Genes (74): ART4, ARTN, ATRN, BAZ2A, BOP1, CACNB3, CLDND1, CLTC, COL25A1, CRTC3, DPH3, DYRK2, ECT2, ETFDH, EZH2, FAM234B, FAM76A, FOXI1, FOXJ3, GAREM1, GBX2, H2AZ2, HOXC11, IFI44L, IL1RAPL1, IQCB1, KCNH3, KHDRBS1, KIF21B, LRBA, LSM14A, NID1, NUDT6, PAIP1, PCOLCE2, PEA15, PID1, POLE, PRELID3A, PSMB4, RAMP1, RCC2, RGS1, RHOT1, RIN2, RNF222, RPAIN, RPS14, RRAGA, SCARA5, SCUBE3, SDR16C5, SEMA3E, SESN3, SF3B6, SLC2A8, SLC35D4, SLCO2A1, SNRPA1, SPRED1, STARD3NL, STIP1, TCF7L2, TENM2, TFAM, TJP3, TLR1, TMED5, TMEM175, TNFSF11, TSHR, TSLIG3B, USO1, YPEL3

Column: ADVS-8-2101458-s006.xlsx-S_Table_8_1_TCGA-Unnamed_713
Caption: Supporting Table 8.1  Click here for additional data file
Genes (76): A2M, ABCE1, ADD2, AKAP10, ANKRD10, ANKRD17, ATP13A2, ATXN1, BCL2L13, BDNF, C5, CBX2, CCDC42, CD8B, CDON, CLDN1, COLEC12, DBF4, DLX2, DNAJB1, DNASE1L2, ELAPOR1, GEMIN2, GLO1, GNA13, GPR137B, GPR162, H2AC11, HIC1, HNRNPL, ICAM2, IGFBP7, ISL1, ITIH3, LPAR6, MAP1LC3B, MICU2, MRI1, MRPL57, MRPS31, MYH9, NELFCD, NR2E1, NUDT6, NUP50, PASK, PFN1, PGM3, PNMA8B, RAE1, RCL1, RCN2, REC8, RGS2, RIPK4, RIPOR2, RPLP0, S100A10, SERPINF1, SFRP1, SHFL, SP3, SPOP, STK38, STXBP3, SYNCRIP, TLR2, TMF1, UBL3, USP4, VDAC3, VLDLR, WBP2, WNT10B, ZMYM2, ZNF567

Column: ADVS-8-2101458-s006.xlsx-S_Table_8_1_TCGA-Unnamed_714
Caption: Supporting Table 8.1  Click here for additional data file
Genes (76): AADAC, ADAM10, ADH1C, ANTXR2, ARHGEF7, ARL1, ASPA, BCLAF1, BMP10, BYSL, C11orf52, C9orf78, CD2BP2, CDC16, CDC50A, CDKN1C, CLGN, CNRIP1, CS, CSNK2A1, CWF19L1, DSP, FANCM, FCGR2A, FNDC1, GIMAP5, GMNN, H2AZ1, HINT1, HMGCL, HNRNPA1, IDI1, IFI35, JTB, KCNA2, KIF18A, LASP1, LNPK, LRR1, LYPLA1, MFSD6L, MPV17, MX1, NCAM2, PDAP1, PINX1, PIP5KL1, POLD3, PROM2, PSD4, PTGER3, RASSF1, RGS4, RIN2, RNF7, RPL13, SAMD4A, SFRP2, SH3BGRL3, SIX3, SLC25A37, SP3, SPAM1, STRAP, TACSTD2, TAF6, TAPBP, TLCD2, TLR3, TMEM185B, TMEM63A, TMEM64, TMEM88, TNFRSF8, TPR, ZNF496

Column: ADVS-8-2101458-s006.xlsx-S_Table_8_1_TCGA-Unnamed_715
Caption: Supporting Table 8.1  Click here for additional data file
Genes (78): ACADSB, AMFR, ANKRD6, APIP, ARRB2, ASS1, BMP15, BRD8, C5AR1, CFHR4, CFL1, CHRNB2, CLASP2, COPS9, CST6, CWC27, CX3CR1, CYTL1, DAAM2, DCTN5, DDX49, DIO2, ERLIN1, EVA1A, FBXW7, GALNT1, GHRH, GLRA3, H2AC6, H2BC15, HGS, HLA-DRB4, HNRNPM, HOXD9, IFIT1, IL10RB, IL24, ING4, LARS1, LRRC4C, MCM2, MCMBP, MEIOC, MYH2, NKX2-2, NUP153, ODC1, ORMDL1, PARP9, PGRMC1, PIK3CA, PLXNC1, PPP1R26, PTGFR, PTP4A1, RABIF, RAD54L, RBM4, RGS19, RGS7, RHOBTB3, SCARA3, SERINC2, SFRP4, SHFL, SMCHD1, SMPDL3A, SOWAHA, SRSF3, STK11, SYNJ2, TALDO1, TDP2, TGFA, TIAM1, TLR4, TPT1, ZDHHC6

Column: ADVS-8-2101458-s006.xlsx-S_Table_8_1_TCGA-Unnamed_716
Caption: Supporting Table 8.1  Click here for additional data file
Genes (76): ACADVL, AKR1C2, ALDH5A1, ATAD3A, ATP8A1, BMI1, BMP2, C12orf56, C1S, CBX7, CDCA7, CDK5RAP3, CENPC, CETN2, CLIC4, CYP4F8, CYP51A1, DGKI, EBNA1BP2, FGF2, FIRRM, FOXK2, GRTP1, HACD3, HDAC1, ICOSLG, INO80C, IRX4, ITSN2, JUND, KCNN3, KCTD2, KRTDAP, LIMD2, MTFP1, NOC3L, NOM1, OPN1MW2, OPRM1, PIGK, PPIH, PPIP5K1, PPP5C, PSMB6, RAB25, RDH14, RGS12, RNASET2, ROR1, RPL27, RRP15, RUNX1, SEC61B, SEMA5B, SFRP5, SLC25A14, SLC44A1, SMAD7, SMARCD3, SMG7, SPEG, SQOR, TLR5, TOMM70, TOP3A, TPCN1, TRA2B, TRAF7, TRIP10, TSPAN31, UQCC1, USP6, VAV1, WDR17, WSB2, ZNF641
